Paper: PMC12476454
Gene lists read by software from the paper's tables and supplementary files (Rummagene). Names were converted to human gene symbols, whatever the organism studied; row order is not kept.

Column: 41413_2025_456_MOESM1_ESM.docx-0-Abbreviation
Genes (10): IRF6, XCR1, RUNX2, CCL17, BGLAP, CCR7, IL17A, TNFSF11, CXCL9, CD209
